Paper: PMC4944166
Gene lists read by software from the paper's tables and supplementary files (Rummagene). Names were converted to human gene symbols, whatever the organism studied; row order is not kept.

Column: srep29390.nxml--WikiGene_name
Caption: were identified as hypermethylated and down-regulated (Table 3), and eight were hypomethylated and up-regulated (**Table 4**)  Hypomethylated and up-regulated genes in cows with S. aureus subclinical mastitisGATAD1CCPG1RBM18SLC27A5MST1HIST1H2BNMAD2L1BPNRG1
Genes (8): RBM18, SLC27A5, MAD2L1BP, MST1, CCPG1, NRG1, GATAD1, H2BC15

Column: srep29390-s7.xls-Sheet1-Supplementary_Table_S6_The_primers_used_for_PCR_and_qPCR
Caption: Supplementary Table S6
Genes (5): GAPDH, MST1, NAT9, NRG1, NUCB1

Column: srep29390-s5.xls-SA-versus-CK_DGE-Unnamed_34
Caption: Supplementary Table S4
Genes (642): CD24, GRB14, VPS25, HADH, CFDP1, HPSE, SLC8A1, ARVCF, CD68, EFNA2, GMEB1, HARBI1, NPY2R, CNGB1, KIF5B, LILRA4, HK3, SLC33A2, POGLUT2, TMEM86B, MYC, HEATR1, DNAAF4, ARMC6, TMEM100, ILRUN, DOC2B, TXNDC17, GINS1, H1-3, ZNF3, DRC10, SPC25, C5AR1, MICU2, DNAJC22, ZNF277, DNAJC15, ENC1, MAGOHB, HMGB3, KCTD17, SDF2L1, TDG, CENPP, ADNP2, SVOPL, PCGF5, NPHP1, LRRFIP2, BAG3, ARMCX2, OAS1, PPP1R13L, CABYR, GFPT1, MLLT11, TMEM63B, ALDH7A1, TSEN2, F2RL1, TSR1, CXCL14, C5AR2, PPP1R3B, RASL10A, MED20, PUSL1, PIGH, SEC14L1, ESPL1, ENTPD4, MED30, TMEM68, MEIS1, BIRC5, CDK3, DOHH, RIC8A, ABCC4, STX6, SAMD9, DEF8, EPN1, PIK3CA, GBP5, LCLAT1, THAP8, CDKAL1, DMAP1, TEX10, CDC20, WDR38, CDCA3, AP4S1, DSN1, HCCS, TMEM201, NSDHL, NEU3, USP38, UBE3D, PTX3, ZNF326, RRM2, CCR3, TRIM2, SLC12A2, DET1, LIX1L, SSX5, CAT, DERA, ARG1, STAT6, NUMBL, ORC3, LOXL4, KLHL22, YWHAQ, NID2, ESM1, ZMAT2, ZSCAN16, IFI6, CALCOCO1, MTX1, DENND2B, SCN1B, NSG1, PRR3, PARD6A, KCNK1, RPS6KA3, RHBDF1, PORCN, CETN3, KIF20A, MOB3B, IAH1, ALG8, S1PR2, ALDH4A1, PNPO, MIS18A, PEDS1, LMAN1, CYP27A1, TRIB3, CENPT, RFX2, LSM12, RIOK2, CHCHD3, MAPK12, FXN, PIGW, HTATIP2, PAQR6, CPT2, DOC2A, DERL3, MTX2, KIF2A, TRIP10, BABAM2, CDC5L, RBM25, KLRF1, NRIP3, LAMTOR3, SLC30A7, LENG1, ARL4A, HSPH1, ZNF45, DZIP3, INPP1, ELOVL4, TFE3, ANKMY2, HEBP1, ADIPOR1, MCPH1, NSMCE1, SSBP2, VMA12, ITPRIP, RBFOX3, DYNC2LI1, IPMK, EIF4G3, RBMS2, USHBP1, PTBP2, LYRM7, FN3KRP, TBL2, SLAMF9, PDK4, NCAPG, RPS6KB1, CBR3, CASP8, LRR1, ATP5PO, NAA60, TP53I11, SURF6, CFL2, MLYCD, CAMK2G, ACY1, ALG3, CLIP4, GOT1L1, DHRS9, SDR39U1, GALE, SYNJ2BP, GTF2H2, EGFL8, TMEM187, NT5C2, TPM2, IMMP2L, TIAM1, CCT6B, MED18, XRCC4, PSMD10, KCNJ2, TNNI2, CHCHD5, HBM, AQP3, DARS1, TMEM185A, PPP2CB, NECAP2, CEND1, AFAP1L2, CADPS2, TCTN1, POLR3H, SLC25A24, GK, PDZK1IP1, CCDC71, MDFIC, MVP, FXYD7, PSAP, AP3S2, PICK1, MTMR3, MTG2, ZNF394, POLR1F, IDH1, IL13RA1, RSAD2, GEMIN7, RBL2, SLC39A14, TLR4, TFEC, IL20RA, TIMM10, CEP43, CDC123, LRATD2, PRDX3, SHQ1, GSTM3, GPD1L, FBXO36, MRPL34, TRAPPC3, GIMAP6, GSTO1, CYSLTR1, TPPP, HMGXB4, ZSWIM1, SLC39A11, EIF2B1, TFF2, TMX3, EXTL2, EXOC8, CCNT1, ZDHHC9, RCE1, PSMD9, PDCL, PI4KA, ZNF341, POLR1E, AP2B1, GRHL1, CXXC5, TPPP3, CETN2, SOX5, MITF, IER3, KPNA2, STX1A, SMNDC1, GOSR1, TNPO1, CD3D, S1PR3, FRMD4B, SUPT3H, CHCHD1, ACTN3, GALNT1, DNAL4, DAAM1, CITED4, CXCL10, BTBD8, UCP2, TLR10, SLC20A2, STOML2, ARL2BP, NDUFA10, DAPK3, CACNB3, SRD5A1, TMED7, ATXN3, GOSR2, TMEM141, MRPS28, TPX2, TEAD3, TP53I3, CYP20A1, PARVB, DDX52, LDLRAP1, F2RL3, PPARD, KNOP1, FNDC4, PRKRIP1, PHF6, CD200R1L, FMC1, MTUS1, MRPS23, RRS1, DHX36, HOMER1, PHF20L1, APLF, H2AC25, HPCAL1, TBCCD1, ZDHHC19, ASCC1, TMEM38B, BCAT1, MESD, ZBTB18, MAOA, TRIM10, COG4, FOLH1, KRTAP12-2, ZNF582, FZR1, MCTS1, ZNF280B, WDR46, CPSF2, TSPAN2, DISP1, SLC9A9, NCAPH, RARS1, NELFA, PEX11B, METTL17, TGM3, COMMD1, GPN3, RRAGB, SLAMF1, GAS7, TOMM70, RPS27L, CBLC, SFXN5, XRCC6, NUB1, RNF14, CARF, IL20RB, SNX27, AGPAT2, TTC27, HEXD, FBXW4, TOP1, GNB5, TMEM14A, UGT2A3, MTMR2, MDM4, ABHD13, GAS2L1, BRCC3, ORC1, PLEKHA1, LRRC41, PLPP2, CCR5, SCFD2, LIG3, WNK2, QNG1, SUPT5H, B9D2, GALNT6, PIGF, AP3D1, AREG, HEXIM2, TMEM53, SPA17, MTO1, SUMF2, MOSPD1, ATP6V1A, CTSC, RAPGEF3, MLF1, NUDT16, BEX2, TMOD4, PRKAR2B, MED27, SFN, WDR24, HIBCH, SSB, NDUFS1, SGO1, ACOX1, RAD51, RAB30, DYNLRB2, NNAT, ABHD5, TAF13, JMJD4, TAF8, YWHAG, CPE, MADCAM1, LANCL1, ANXA5, NUP42, SLC17A9, UPK1A, P2RY13, MAGEH1, GEM, ALG10, RTP4, LRP10, CDC42EP2, UROS, CTSZ, NTAQ1, PSMD7, NLRX1, EEPD1, PACSIN1, FBXW2, DHRS7, CCDC117, HOXB3, ZNF12, CHST12, PARP1, PTPN12, UBE2C, TICAM2, RNF38, KANK2, SMYD2, TSC1, IFITM5, SYVN1, NUMB, NOL3, IL10, NDUFC2, RHOBTB2, NR3C1, ANKRD9, CHCHD6, PRC1, ACYP1, TREM2, RPS4Y1, INSL6, TUBD1, KLHDC10, COQ10A, CENPA, COX6A1, HERC4, TRIP11, C8A, CHRNE, VCAM1, ATF6, AMDHD1, ACBD4, ARHGAP18, KCNRG, KIN, TIMM8A, MAPDA, FOXS1, FAAH, DRC9, SNCB, TMEM18, SLC38A9, CCR9, ZNHIT2, GGH, IVNS1ABP, ADAMTSL4, RNF5, MRPL44, CXCL12, IFT38, CHURC1, ENDOD1, MRPL50, KRT72, SOCS5, PIK3R6, CILK1, GPR4, DNM2, TKFC, NUDCD3, UTP15, AKR7A2, GJA3, TFAM, LYSMD1, NSMCE4A, PPM1K, ABCF3, TSPAN7, THUMPD3, ZNF667, TMED6, CFB, SERTAD3, PRCP, TRIM52, DCP2, H2AC11, C1GALT1, COMTD1, CCDC82, BCL11A, SYT1, LSM5, SMC4, CHMP5, PRSS23, LDLR, STOM, ZNF583, CISH, CALCRL, MRPL20, GSTZ1, CENPM, TP53, CLYBL, TAF11, WTAP, KLHL28, GPR65, CENPQ, LPCAT3, DMKN, ENTPD8, ARMC7, AMN, GNAS, ENY2, SLC29A2, ADAMDEC1, MT1E, AKTIP, BAG2, NAPB, FBXL2, ZNF22, PIGP, RALGDS, TTC5, FCRL1, SERPINC1, LIN52, ITGAD, CCS, FERMT1, PIK3R2, FTO, DCPS, NARS2, TBCE, CNPY4, HOOK2, UBA6, LCP1, TBC1D19, CHAC2, BAG6, DXO, PDHX, GAS2, GPRASP1, TNFSF14, VAMP7, ATP6V1D

Column: srep29390-s6.xls-SA-versus-CK-Unnamed_34
Caption: Supplementary Table S5
Genes (54): JAGN1, BCDIN3D, CCDC88B, RGS9, TRMT10B, P2RY12, LGALS4, NBR1, CLIC4, H2BC15, MAD2L1BP, FBXO21, LMNA, ZNF771, EXOC5, LIMS2, H1-2, CCPG1, URB2, ITPA, PDGFA, ZNF184, ATAD2, THAP6, AKIP1, IVD, RBM18, IFIT3, MRPS12, GART, SLC27A5, RPA1, NAT9, MRM1, SLC39A9, ECHDC1, RNF2, ARHGAP24, FBXL8, SLC19A3, RAD51D, MRPS30, OLFML3, MST1, SLC31A2, DPYD, NRG1, GPR52, GATAD1, LLGL1, ALKBH3, MPHOSPH6, RUNDC3A, INVS
